Source: Rummagene, which extracts columns of genes from supplementary tables. Genes are given as human symbols even where the study used another organism, and not in the table's order.

Genes (21): NDST1, NALCN, TVP23A, TBC1D8B, ITGBL1, SERPINE1, LOXL4, TNFSF18, SLC60A1, SEMA3D, STMN1, ALDH1L2, IPCEF1, SLC2A9, PLA2G12A, IKZF1, PET100, SCX, SLAMF7, CCL2, P2RX5
Column: pbio.3003490.s007.xlsx-Gene-InputTerm; pbio.3003490.s007.xlsx-Gene-Symbol; pbio.3003490.s007.xlsx-GeneHencers-InputTerm; pbio.3003490.s007.xlsx-GeneHencers-Symbol

Genes (196): ADAM12, VEGFC, GADD45B, PCOLCE, IGFBP3, GPC1, CDH2, TNC, COL5A1, CCN1, MMP14, CTHRC1, SFRP1, TFPI2, COMP, MATN3, TGFBI, NTM, FBLN1, WNT5A, FBN1, EMP3, ITGB3, TGM2, TNFAIP3, LUM, ECM1, QSOX1, GAS1, GADD45A, MMP3, LOX, LGALS1, SGCD, ITGB5, CCN2, PMP22, BGN, ITGA5, DST, COLGALT1, WIPF1, PDLIM4, ITGAV, MAGEE1, VCAN, SGCB, MYL9, CAP2, COPA, PRRX1, CXCL6, MSX1, SDC1, ACTA2, TPM1, BDNF, VIM, TPM2, SAT1, FBLN2, DCN, CD44, RHOB, ENO2, NOTCH2, TNFRSF11B, ECM2, GJA1, MATN2, TIMP1, COL6A3, GLIPR1, HTRA1, ID2, LAMA1, DKK1, PCOLCE2, ELN, GPX7, CALD1, SDC4, INHBA, CDH6, ANPEP, ITGB1, FSTL1, COL5A3, FAP, FOXC2, COL11A1, SERPINE1, FLNA, LRRC15, AREG, APLP1, COL4A1, TPM4, COL8A2, PVR, SPARC, LAMC2, FBLN5, FAS, FBN2, CRLF1, SCG2, COL16A1, MMP2, EDIL3, IGFBP2, LOXL1, THBS1, NID2, THBS2, COL6A2, PLOD2, POSTN, COL1A1, MEST, SLC6A8, SERPINE2, CXCL1, TAGLN, TIMP3, FZD8, COL12A1, GEM, LOXL2, SNAI2, PTX3, PFN2, PLOD1, BASP1, PLOD3, SPP1, LAMA3, CDH11, IL15, TNFRSF12A, MYLK, NT5E, LAMA2, CD59, MCM7, CADM1, ITGA2, DAB2, IL6, TGFB1, SPOCK1, BMP1, JUN, OXTR, PLAUR, VCAM1, PPIB, LRP1, MFAP5, FGF2, CALU, MMP1, SERPINH1, DPYSL3, SGCG, FN1, IGFBP4, SFRP4, SLIT3, LAMC1, FERMT2, EFEMP2, P3H1, FUCA1, SNTB1, VEGFA, RGS4, THY1, SLIT2, GREM1, CAPG, COL7A1, COL1A2, FSTL3, FMOD, COL5A2, MGP, PDGFRB, ABI3BP, CXCL12, PTHLH, NNMT, PMEPA1, COL4A2, TGFBR3, COL3A1
Column: pbio.3003490.s014.xlsx-Figure_1-Unnamed_38

Genes (197): VDAC2, UQCRFS1, ACO2, ETFDH, FDX1, AFG3L2, UQCRB, MRPS22, ATP5PF, TIMM9, NDUFA5, ACAA1, POLR2F, ATP6V1H, UQCR11, SUCLG1, HSD17B10, ALAS1, GLUD1, MRPS11, ATP5MC1, NNT, ATP5MF, NDUFA3, TIMM17A, PMPCA, BDH2, SUPV3L1, ACADVL, MRPL34, MDH1, SLC25A5, COX6C, ATP6V1D, SUCLA2, SLC25A12, ATP6V0E1, ALDH6A1, IDH3A, CYCS, LDHB, IDH2, ATP5F1E, TIMM50, TIMM10, COX11, COX15, MFN2, PHB2, SLC25A20, SDHD, OXA1L, BAX, SDHB, VDAC3, DLAT, ATP5F1B, IDH3B, NDUFV1, GPI, SDHA, NDUFB7, TOMM22, ECH1, NDUFS3, MRPL35, ETFB, MTRR, GPX4, NDUFB5, ATP5PD, ATP5F1C, TOMM70, ETFA, UQCRC2, MRPS12, UQCRQ, ATP5MC2, COX7B, OAT, NDUFA1, IMMT, ACADM, TIMM13, UQCR10, FH, ACADSB, ECI1, CYC1, SLC25A11, CS, DECR1, IDH1, CYB5A, NDUFS4, LRPPRC, ACAT1, MTX2, SLC25A4, RHOT1, PDK4, VDAC1, COX17, TIMM8B, PHYH, ISCU, ABCB7, ATP5F1A, NDUFB3, ISCA1, GOT2, MGST3, MRPL15, NDUFB6, MRPS30, NDUFC1, ATP5PB, PDHA1, COX7A2L, MRPL11, NDUFB2, COX10, COXFA4, COX6A1, MDH2, SLC25A3, SURF1, ATP6V0C, NDUFB4, ATP5MC3, FXN, ATP6V1C1, TCIRG1, RETSAT, IDH3G, NDUFV2, POR, NDUFC2, ATP6V1F, ECHS1, COX6B1, ATP6AP1, NQO2, ATP5F1D, ATP1B1, ATP5ME, MTRF1, HTRA2, ATP5MG, RHOT2, PDHX, NDUFS8, COX5B, ATP6V1G1, COX7A2, COX8A, HCCS, NDUFA2, DLST, NDUFA9, ACAA2, CASP7, MPC1, MAOB, UQCRH, NDUFA6, NDUFA8, PDP1, UQCRC1, ATP5PO, SDHC, ATP6V0B, COX5A, OGDH, NDUFS1, PDHB, GRPEL1, NDUFB8, CYB5R3, PRDX3, NDUFAB1, NDUFS6, HADHB, CPT1A, COX7C, ATP6V1E1, NDUFS7, OPA1, NDUFA7, LDHA, HADHA, DLD, NDUFS2, HSPA9, MRPS15, COX4I1, BCKDHA
Column: pbio.3003490.s014.xlsx-Figure_1-Unnamed_46

Genes (198): F2RL1, LIF, PRELID3B, HBEGF, CXCR4, PRRX1, ID2, BMP2, TSPAN7, ITGB2, LAT2, CBL, MAFB, CBX8, PSMB8, MYCN, LAPTM5, TMEM176B, PDCD1LG2, BIRC3, C3AR1, SPON1, ZNF277, PLEK2, ZNF639, PLAUR, EREG, RELN, JUP, PLVAP, MMP10, SERPINA3, ALDH1A3, BPGM, MMP11, ITGBL1, TMEM158, PPBP, ETV4, PRDM1, TNNT2, WNT7A, CSF2RA, ETV5, TLR8, IRF8, USP12, IL10RA, MAP7, CAB39L, SEMA3B, AVL9, SOX9, KLF4, EPB41L3, SPARCL1, TPH1, FCER1G, KCNN4, WDR33, GPRC5B, KIF5C, FBXO4, PPP1R15A, EVI5, SATB1, USH1C, TMEM100, PTBP2, NGF, AKAP12, H2BC3, INHBA, LCP1, CSF2, IL7R, ENG, SCN1B, GADD45G, IL1B, GNG11, NAP1L2, CA2, MAP3K1, ERO1A, IL36R, CD37, TNFRSF1B, ADAM8, RBP4, ADAM17, HOXD11, G0S2, HKDC1, ITGA2, CROT, CCND2, MTMR10, NIN, LY96, ACE, DCBLD2, AMMECR1, APOD, TRAF1, RBM4, HDAC9, RETN, FLT4, RGS16, CIDEA, ETV1, NRP1, TOR1AIP2, BTC, TFPI, YRDC, SCG3, ETS1, MMP9, SPP1, F13A1, SDCCAG8, DNMBP, ABCB1, GFPT2, FGF9, PCP4, ALDH1A2, IL33, SLPI, FUCA1, CPE, ARG1, CFB, SNAP91, GLRX, VWA5A, CXCL10, GUCY1A1, ADGRL4, PTCD2, TMEM176A, IGFBP3, PTGS2, CCSER2, MPZL2, IL2RG, PLAU, CMKLR1, CCL20, ANO1, TSPAN13, EMP1, SCG5, ADAMDEC1, IKZF1, GPNMB, TNFAIP3, DUSP6, SNAP25, PIGR, CTSS, PLAT, BTBD3, CDADC1, ADGRA2, ST6GAL1, GABRA3, HSD11B1, MALL, EPHB2, RABGAP1L, GALNT3, IGF2, DOCK2, PECAM1, ATG10, CBR4, CLEC4A, SPRY2, ANGPTL4, PTPRR, MAP4K1, TSPAN1, PCSK1N, AKT2, NR1H4, MMD, PEG3, PRKG2, CFH, TRIB1, STRN, ANKH, NR0B2, GYPC, TRIB2
Column: pbio.3003490.s014.xlsx-Supplementary_Figure_1-Unnamed_11

Genes (48): MGST1, SCAF4, TXN, FTL, SBNO2, GLRX, GPX4, NDUFB4, PTPA, NDUFS2, HMOX2, ABCC1, PRNP, PDLIM1, NDUFA6, CDKN2D, GSR, OXSR1, HHEX, LAMTOR5, PRDX6, NQO1, MSRA, GCLM, LSP1, SOD1, CAT, EGLN2, SRXN1, MPO, PRDX1, FES, ERCC2, G6PD, TXNRD2, PFKP, GPX3, SELENOS, STK25, TXNRD1, GCLC, IPCEF1, PRDX2, GLRX2, PRDX4, SOD2, ATOX1, JUNB
Column: pbio.3003490.s014.xlsx-Supplementary_Figure_1-Unnamed_19

Paper: PMC12643297
